Paper: PMC1261155
Gene lists read by software from the paper's tables and supplementary files (Rummagene). Names were converted to human gene symbols, whatever the organism studied; row order is not kept.

Column: 1471-2105-6-225.nxml--gene
Caption: (KEGG). Genes in this pathway and corresponding weights from SVD are given in Table **3**  Weights for genes in two pathways that show an association with smoking status. SVD weights for genes in pathways identified as significantly differentially expressed between current and never smokers. The gene with highest absolute weight in the gamma-Hexachlorocyclohexane degradation pathway, CYP2A6, plays a key role in nicotine metabolism and has been linked to nicotine dependence [21]. GALNT3, a gene with relatively high weight in the O-Glycans biosynthesis pathway, initiates mucin-type O-glycosylation [22], suggesting a connection with the increased sputum production observed in smokers. The overall sign of the weights has here been chosen so that a positive weight implies relatively higher expression in current as compared to never smokersCYP2A6CYP2F1CYP1B1CYP2A7ALPLCYP2B6CYP4B1CYP2J2PON2ACP5ACP2ACP1CYP2C9CYP1A2GALNT7GALNT1GALNT3B4GALT4GALNT6B4GALT1GALNT2C1GALT1OGTB4GALT3B4GALT2
Genes (25): B4GALT2, CYP1A2, CYP2B6, CYP2J2, CYP2C9, CYP4B1, B4GALT1, B4GALT4, ACP1, ACP5, OGT, ALPL, C1GALT1, PON2, GALNT1, B4GALT3, GALNT7, CYP2F1, GALNT6, CYP2A7, CYP2A6, GALNT3, CYP1B1, GALNT2, ACP2
